Gene lists read by software from the paper's tables and supplementary files (Rummagene). Names were converted to human gene symbols, whatever the organism studied; row order is not kept.

Genes (11): CASP1, CD27, CXCL8, FOS, HRK, LTA, MYC, NFKBIA, SYK, THBS1, TNFRSF9
Column: oncotarget-08-39087.nxml--Symbol
Caption: To delineate the mechanism of the CYP**1**  Summary of genes significantly altered by CYP1B1 inhibitionTNFRSF9CASP1CD27LTABIRC8HRKSYKFOSIL8THBS1MYCNFKBIA

Paper: PMC5503597
